Paper: PMC7759383 (part 2 of 2)
Gene lists read by software from the paper's tables and supplementary files (Rummagene). Names were converted to human gene symbols, whatever the organism studied; row order is not kept.

Column: elife-63060-supp1.xlsx-F-F_RPKM_values_for_805_genes_with_significant_fold_changes_in_expression_in_response_to_F7L6_or_Wnt3a_Genes_are_listed_alphabetically
Genes (771): TCEAL2, TAGLN2, DSP, FAM167A, LCK, COL5A1, KLHDC7A, COX6A1, BAMBI, KCNK12, EEF2K, DYNLRB1, PLOD2, KHDRBS3, CDC42EP1, CALCR, PIK3R1, DERA, IVNS1ABP, REST, CPT1C, CD74, RAB38, CPD, WNT3, COXFA4, CLDN11, PXYLP1, PHACTR2, EBPL, DDB2, CCN2, MFSD2A, NXN, RHOU, COL5A2, ARHGAP40, GPM6B, SERPINB6, ZFP36L2, TP53I11, ATP1A3, PHLDA3, COL13A1, VAMP5, CAVIN3, FGF4, PTPN14, ABHD17B, STC2, SYNGR1, FGFR3, MT-ATP8, ARHGAP23, KLF5, TCHP, GALNT17, FOXD3, ENTREP1, NFE2L3, NRARP, MDK, SALL1, CPXM1, ITPK1, ZSCAN2, MYL7, VANGL1, PLPP3, GRTP1, RPRM, NIPA1, AUTS2, CEMIP2, IL13RA1, SRSF5, TCF15, HAGHL, C20orf96, STOX2, SOX2, DHRS7B, COL6A1, TENT5B, AMOTL1, STIL, HAPLN3, SH2B2, DBI, CCDC167, TSPAN5, TMEM125, JPH4, PLAC9, RAP2A, JUN, ATP5MC2, CCKBR, CA2, UQCRB, PRKD3, CHFR, PMAIP1, TOMM7, SHISA2, KLF6, PROCR, BMP4, CHCHD10, LZTS1, SMAD7, NDUFB1, SMPDL3B, TRAPPC1, SLC16A13, APLNR, ADRA2C, DSEL, ZNF121, TTC39C, S100A11, B4GALT1, CUEDC1, FGF19, THBS2, LFNG, PTPRZ1, FERMT1, LEFTY2, KIT, GAP43, ZHX2, DPYSL3, LRRN1, RHOB, H1-2, MSI1, PRDX2, NTS, WARS1, SERTAD3, MYORG, TNFAIP2, NUP210, TSPAN12, RARRES2, LHX1, TNNC1, TMA7, GATA6, ATP2A3, KEL, ACTA1, FZD5, CBR3, MAN1A1, PITX2, ZNF589, POLR3G, TUBB2B, WNT5B, GBX2, ACSS2, IFITM3, CER1, ITGA6, LRRC3, PPP1R15A, ERVMER34-1, ARL4A, MMP17, SFRP2, FBN2, IFITM1, NDUFA1, EHD2, CNTNAP2, JMJD1C, KAT7, MAL2, LEFTY1, P3H2, SPART, CNTFR, ARL4C, MDM2, ZBTB38, ZNF398, GADD45B, EFNB1, STARD10, UROD, CDKN1C, GJA1, SOX3, NKD1, MTA3, CHGA, SHISA9, GADD45A, TMT1A, USO1, ATP5MF, PRKX, SP5, ATP5F1E, SERPINE2, POLR2L, PHC1, IDO1, GAS2L1, SUFU, KDM6B, SMYD2, ETV1, LSM7, ADAMTS19, TMEM106C, CAP2, PAXX, H2BC12, MGST2, SERPINE1, FGF17, UGP2, PLP1, ACSS3, SNRPD2, PLEKHF1, TMEM131, CBLN1, CST3, CYB5A, FOXA2, MYADM, WDTC1, RASGRP2, ENHO, TBX3, SLC16A3, NPDC1, FGF8, ATP5MC1, GPR176, GDPD2, CHST8, EFEMP1, FSCN1, SALL2, UNC5B, LAMTOR5, FHL1, PPP1R1A, RABGAP1L, TES, EPS8L2, PIPOX, FOXO1, COPS9, PIM2, ST14, ARHGAP29, MYL9, TNRC18, BEND4, HMOX1, TRIML2, PPP1R3B, DIPK2A, H1-0, MMP25, RREB1, NUDT15, PPP1R16A, FOXP4, CAMKK2, OLFML3, CCND1, MYCT1, EDIL3, RGS16, TCN2, SCAMP5, PFN1, KCNQ2, TUSC1, ZDHHC2, FBXL15, GAL, SELENOH, GNG12, ITGA5, AXIN2, PRMT2IP, MT2A, PDLIM5, ELL2, FAM222A, DCLK1, DKK1, DUSP6, PMEL, TCEAL5, EFNA2, CST1, S100A10, VAT1L, TP53I3, FNDC10, C12orf57, PTGR1, NPTX2, PHLDA1, ACHE, GMPR, HSD11B2, CNFN, ADAMTS1, TSKU, GLS, IQSEC2, PREX1, A4GALT, PRKAR2B, SESN3, MSX1, UXT, NCOA4, GPR37, SLIT2, SEPTIN3, MAP2K6, EPB41L3, DPM3, HAS3, FAM241B, ARRB1, KCNG1, TLE1, CREB3L4, FYTTD1, MERTK, GALNT14, TUBA4A, RGCC, MT1E, CORO2A, EVX1, FOXB1, COX6B1, UBE2C, EFNB2, STMN3, PPM1B, B9D1, NEDD8, NODAL, MAGEB17, FST, MYCL, THY1, MAPK7, PDZD4, PFDN2, RAB32, ZIC5, RSRP1, CPT1A, RBP1, MMP15, JADE1, DNMT3B, IFITM2, CXCR4, EOMES, FZD8, TERF1, P2RY1, PLXNA2, CD99, RND3, FAM174B, LMNA, TSPAN18, PFDN5, FAM124A, REEP4, ARHGEF10L, KLHL17, GDF3, EIF2AK4, GNB4, SFN, ACOX3, TMEM132C, AASS, PSME1, PCOLCE, CCNL2, SEPHS1, MATK, IKBIP, OLFM2, CLU, SHISAL2B, RASL11B, CBLC, KCNK5, TBL2, PNRC1, MYLIP, LBH, ATCAY, HSPB1, VIM, FGF18, RCN3, UBL3, ATP5PF, TCF7, C1orf226, TCF7L1, CDKN1A, FGFR2, RAB20, KCNS3, PIK3CB, COX7C, FGFBP3, CDH2, DPYSL2, CD1D, TMEM177, CRABP2, TTC9, LINGO1, BTG2, DAB1, ATP5MJ, CAV1, JARID2, PMEPA1, MGST3, CALB1, CDC42EP4, PTN, TM7SF2, HES3, SLC7A8, ID2, HAGH, ARAP3, GRM4, CHAC1, LARP7, CEP55, ASPHD1, RGMB, PERP, CLDN4, PGBD5, ID1, TMTC4, SFRP1, EPOP, CDA, CNKSR3, HESX1, CHD3, KITLG, ALDH3A2, KBTBD8, MID1, SALL3, RHOC, ANXA2, TTC39B, CELSR2, H2BC9, RHPN1, CIRBP, TERT, NEFM, FOSL1, SERPINF1, CACNG7, SULF2, PKIG, ECSCR, C1orf35, EFS, COLEC12, TBC1D2, LRP8, B3GNT7, PDK1, FAM89A, SNRPF, DTWD2, S1PR3, TGFB1, WLS, MSX2, COX17, KRT10, NTN1, BNIP3, CRIP3, S100A13, PGM1, ANKRD33B, ERBB2, TRIM36, PINK1, PCDH18, AP3B2, HEBP2, RMND5B, PLAAT3, PPP2R2B, SERINC5, BICDL1, CNMD, S100A6, HAS2, ERRFI1, NIN, NDUFA3, FZD7, CCDC90B, USP44, SLAIN1, COL6A2, WFDC2, PCNX2, ANKRD13A, EPHB2, F2RL1, KRT19, DUSP16, PKDCC, APOC1, EOGT, TMEM123, MAP7D1, ANXA3, PRIM1, KIF26A, TRIM62, ADM, ZIC3, CA11, PIM1, IL17RD, NEFL, OTX2, NSG1, ATP1A2, CLMP, EPHX1, COX6C, LDB2, TFDP2, NOCT, BTBD17, CTSB, DUSP4, CPE, RGMA, B4GALNT3, LGALS1, KLRG2, ITM2A, ACSL4, TRIB1, FLNC, HOOK1, DUSP23, RPP25, SOCS1, FKBP9, NECTIN3, TLE3, MT1F, PCSK9, ANKRD13B, MAP1B, APCDD1, PPP1R2, SIX4, NUAK1, RESF1, COL1A2, ROMO1, PIF1, KMT5A, RIMS4, VAMP8, NATD1, TBXT, PCDH1, ZNF775, CTDSP1, PDHB, NR6A1, VENTX, KIF21B, AADAT, VSIG10, GLB1L3, BLOC1S6, PHLDB2, CYP1B1, RBBP7, CAMKV, SAMHD1, SELENOK, ARC, POU3F1, COX8A, MEIS3, INPPL1, IER3, AK4, SLC35F6, MATN3, ZDHHC22, NKX1-2, SLC39A8, SMG6, SUCLA2, MANEA, SERINC3, GSC, ATP5PD, ELFN1, STRN3, LRRN2, SIPA1L2, FGF13, KRT8, ACP2, PELI2, ROR1, CNIH3, SOX9, MIXL1, MEX3A, DACT1, SLC29A1, SERF2, PYCARD, ARMC7, ABHD12B, FBXL14, PIN4, GATA4, CHST7, DPPA4, FLRT3, TUBB2A, MACROH2A2, RFLNB, NFU1, PLSCR1, EPHA4, PHLDA2, MAGED1, CTSZ, ENC1, UBL5, S100A4, H2AC6, SP8, DKK4, DLC1, SAT1, FAM184A, ACADSB, BMP2, TMSB15A, FDXR, CLDN10, SERPINB1, MRC2, COX5B, TNC, RNF19A, BCAR3, LRIG3, BACE2, MT1H, STK32C, PODXL, GNAI1, FKBP14, EPHA2, ARSL, EGR1, HLA-DOA, PCDH10, CRLF1, CCDC8, MT1G, NFKBIA, EPPK1, GNG4, VCAN, UBE2L6, SNAI1, GFPT2, ZBTB3, SCG3, PALM, UTF1, SOX17, ID3, GAD1, PHLPP1, FURIN, IRX2, LAMB1, CYP26A1, TIAM1, MMP2, OLFM1, CACHD1, TSTD1, AKAP1, SLC7A5, MOSPD1, NLGN4X, ADAM19, MYCN, ELK3, EMP3, KIFC3, HES1, FBLL1, KCTD2, SERPINB9, PDZRN3, RHBDF1, ROR2, CHST2, SESN1, MFGE8, TAGLN, TCP11L1, QPCT, MFAP4, ARL4D, RNF24, CCN1, SLC17A9, PHPT1, ARHGAP45, EFEMP2, PRDM14, CCDC3, ZSWIM4, FN1, SLC7A11, GSTO1, AMOTL2, ABCD1, GPR160, RNF122, MYC, LRP10, SLC7A3

Column: elife-63060-supp1.xlsx-G-G_1_009_genes_unique_to_CHIR_treatment_with_significant_fold_changes_in_expression_Genes_are_listed_alphabetically
Genes (992): TIMP2, RAB31, INSYN1, KCNH2, PPP1R14C, SFT2D2, DYRK3, PPP1R10, DDAH1, SPPL2A, TSEN15, CHML, TOR4A, LRRC4, NCOR2, RMI2, PKM, KAZN, ABR, PARVB, SORL1, DTNB, LSR, ANAPC4, PTGIS, ABLIM1, SCGB3A2, NET1, ZNF503, LGALS3BP, PCBP4, PDLIM7, HAND1, ASXL1, TSPAN13, SLF2, SKAP2, SKIL, TENM3, TGIF2, MPP2, RTN4R, SEMA3F, PCMTD2, ETS1, POMGNT1, TP53, SLC44A1, RDX, BBLN, FRAT2, BID, FABP5, ADA2, PFKM, SYNGR3, ZNF703, TMEM243, ASS1, RTL6, CMAS, WDR54, SALL4, GCNT2, BCAR1, CDH11, PLEKHG6, SPTBN1, NDRG1, TJP2, SNURF, HLA-E, LONRF1, FOXN3, TLE5, BCL2L1, BCOR, KDR, ADGRL1, TCEAL3, PCOLCE2, RASSF7, GPC3, STOM, EDNRB, LAMC3, LIN28A, SHF, TTC3, GCLC, GYPC, SEMA3A, MDFIC, RGS2, DNAJC15, SPON1, UAP1, CASP6, GLI2, KANK2, FAM131B, TMEM185B, BLCAP, SLCO2A1, ZNF580, ZMIZ1, HS6ST1, ST6GALNAC4, DPY19L1, TMEM59, FRMD8, NLN, DOK4, TAC1, CDH24, SPTAN1, NRP1, TRIP6, FAM111B, NAT14, RXRB, ITGA7, TCF4, ZIC2, LRRC45, CYP2S1, HOXB1, MINK1, MBTD1, TNFRSF8, TRAP1, EPRS1, CDC37L1, ECPAS, MTA2, ARRB2, FLT1, CYFIP2, COL9A3, NAP1L3, INPP4A, VRTN, TIMCC, CLDN7, ARPC2, BGN, BMPR1A, GAL3ST3, CCDC136, FOXC1, SLC25A4, CXCL12, AUH, RBM15, IER2, MPG, XYLT2, IGLON5, TMEM63A, HMGN5, L2HGDH, FAM53B, LIMA1, ARID3B, CMTM3, SDC3, MTMR1, IFT57, CDCA7L, DTX2, ZCCHC12, LRFN4, ADD2, TAFA5, SNAPC3, SPINT1, ZC3HAV1, EPCAM, EPHA1, GRID2, UNC13B, TTLL12, NBEAL2, INTS3, HK1, KBTBD2, POMGNT2, ESRP2, TRNP1, SLC25A24, JPH3, HSPA2, DIRAS1, IRF2BPL, KMT5C, FAM222B, BCAM, DSC2, LIMS1, TTC29, SIMC1, BCL6B, BCR, HES7, MAPK8IP1, PRKCD, SEL1L3, TRIM2, EVA1B, NRSN2, GGCT, WWP1, ITPR3, IGF1R, PKP2, TP53I13, TMEM181, TDRP, BCAS4, CLDN6, CDX2, GSR, TMEM131L, NSMCE1, SKA1, ESRP1, PICK1, DAD1, RFK, UGT3A2, FAM219A, SORT1, B3GALT6, DNAJB11, NMRK2, L1CAM, COQ8A, ISYNA1, CABLES1, CHCHD6, TUBA1A, UPP1, CDH3, TXLNG, CDX4, H2BC11, GSDMD, CTSK, APBB1, RAPGEF1, SEMA4D, CES2, AOPEP, CLUH, PHLDB1, PRSS23, VASN, DEAF1, NEDD9, SPARC, GYG2, FXR2, FCHO1, AK3, PYGB, ZNF385C, ECRG4, STAP2, LIPG, CCDC112, IRS1, N4BP3, CKAP4, ZNF516, TSPO, RND2, PKN1, SNX1, CD9, SCNN1A, ADAMTSL2, CAMSAP3, ZNF385A, HOXB3, RCN1, PTBP2, HLTF, FAM20C, CCDC85C, ZMYND8, SEMA6A, DKK3, SOCS3, MEPCE, DDIT4, GDAP1, SSBP3, SOCS2, IGSF3, DYNC1LI1, RARG, FAAH, IGSF9, BEND3, DUSP5, GSTT1, MSANTD4, CRYBB1, INA, GLTP, ZNF202, SPINT2, GSE1, SEMA7A, METTL26, CBR1, RAI1, EEIG1, FOXA3, MAP7, HOXD1, PWWP2A, SEC11C, PLEKHO1, SCYL1, PGM2, MACROH2A1, TYRO3, PALD1, LRATD2, PTK7, SP6, STEAP3, RNF19B, BHLHE40, DNMT3A, TSNARE1, CBFB, CSRNP2, PNPLA6, KDM6A, SYNGAP1, ABHD4, ODF2, CORO1C, MTMR12, JPH1, GPT2, NINJ1, PDK3, PACS2, TMEM54, MX2, LZTS3, GRB10, NDUFAF6, GLDC, PKP3, STX3, CAPN5, COL26A1, PAQR8, TYMS, VAMP3, BCAT2, STK38L, GSPT2, MCAM, GCHFR, WNT5A, PLAGL1, RHOT1, ZFYVE16, ZNF696, SPCS3, IER5, MGST1, PSIP1, ACAD8, ZNF678, GRIK5, NHERF2, C12orf75, CAMK2G, SOX15, TLCD1, DNPEP, FHDC1, VGLL4, BCL9L, SAPCD2, BPTF, TPM1, FOXH1, IGFBP2, NHERF1, ERVH48-1, TM9SF4, SMC6, VAMP7, PLPPR3, NIPA2, HMGB3, MCU, BST2, STT3B, CAVIN1, SH3D19, STXBP1, PHC2, CENPE, PAM, WDFY1, PLK2, PTP4A1, DAG1, NEK9, TMEM63B, SOX4, CMKLR1, EPS8L1, EFNA4, ACSF2, PTPN6, TNFRSF12A, TMEM120A, ZNF608, TRAM2, PRTG, L1TD1, CGNL1, RALB, CHST14, RAP1GAP2, PALM3, VCL, MEST, PLA2G3, ETV5, OTUD6B, DBNDD1, HOOK2, BPNT2, CCNYL1, PPM1J, CFL2, KANK1, AP1M2, CERS4, ZNF134, IGFBP4, ANKRD28, TAF1A, HSD17B11, TFE3, SH2D3A, GABBR1, RBPJ, NEU1, GOLPH3L, EEF1A2, LMO2, SEMA4B, ZBTB44, LRIG1, LRRC58, KRT18, ROCK2, EPS15, FGFR1, LHFPL2, SAV1, BAG3, PRXL2B, SLC2A6, UNC13A, PARP1, GRB7, FECH, EMILIN2, MREG, KLHL7, CRB3, SOWAHC, AGPAT2, EGFLAM, MXD4, STRA6, HEBP1, VBP1, TMEM141, MYEF2, MACROD1, PDPR, PEBP1, RHPN2, ABCB10, PROSER1, TESMIN, DTX4, STX6, SLC7A14, SPATS2L, CMTM4, PTGFRN, WDFY2, JUP, ZDHHC18, TET1, LDAF1, EMILIN1, PROM1, MYL12A, WNT8A, BEX2, ARHGEF19, CAPN2, HUNK, CLN8, ZSCAN10, SFXN5, B4GALT6, ZNF721, PLAGL2, UNC93B1, RAI14, MCOLN3, MAPKAPK3, EPHX3, SLC35F2, ANOS1, PTPRG, SHISA6, SYT6, TRIM24, BCL7C, VWA2, MAGI1, ZFP36L1, ROBO1, TCF7L2, HCFC1R1, TRDN, LRRC41, SNCG, SLC12A2, CD320, RNF5, SLC25A32, GDE1, KCNK6, TBX6, PPM1H, SCARF2, ACTR5, KDELR3, CDH1, CD200, PRSS8, HAPLN1, LPIN1, MTPN, MYO1B, PLXND1, TAGLN3, ZNF101, COLGALT1, MAP1S, ZMYM3, MARCKS, NECAB3, OCIAD2, SPRY1, ARFGEF1, NCKIPSD, POU5F1, MPP1, CHST9, SPRED2, SBK1, FKBP5, PCYT2, DRAXIN, ZNF219, PDGFA, TRAF5, RP9, TMEM74B, ZFP62, MANF, IMPDH1, TYW2, LHPP, FGFRL1, AP1S2, ZNF462, MKNK2, FBLN2, C21orf91, FYN, ACOT7, RAB15, ARHGEF16, WDFY3, NABP2, KRTCAP3, TNFRSF11B, NICOL1, TNS3, KLF15, SRGAP2, NOTCH1, FCGRT, BTG3, PLS3, WNT3A, GPC4, PLXNB1, TM7SF3, FADS1, P3H1, TMEM126A, TST, ZNF423, NME3, LARGE1, C6orf132, TOM1L1, LMO4, TMSB4X, RASL10B, INTS6, S100A16, NREP, AMIGO2, CTH, UNG, DCBLD1, DPF1, SAP30, USP48, CYSTM1, GSTO2, HOXA1, RHOH, JUND, TNFRSF10D, RAPH1, POGLUT3, AJUBA, RBM47, NFKB2, ANP32B, ABCD3, PSAT1, ARHGAP4, GPX7, GCA, TWSG1, SIPA1, SELENOS, VEZF1, SLC25A23, NLK, ADGRB2, SYNE4, KDM4A, KIF1A, CRIPTO, AIP, AFAP1L2, LLGL2, MEX3B, PLCB3, HIC2, SETD6, PPP1R9B, KCTD15, AGRN, BOK, TERF2IP, CXXC5, PAWR, CANT1, CRABP1, TMEM109, LMBRD1, DHCR24, FAM120B, MYH14, MICAL1, ARHGAP22, MDN1, CSK, KCTD17, FDX1, ANGPTL2, TMBIM1, SERPING1, MTCL1, TLE4, PIP4K2A, ENPP2, MAP3K21, HS3ST3A1, KDF1, SEC14L1, CENPW, LRP6, UBALD2, UBL7, RASL12, OAZ2, SLC12A4, TSPAN33, RAB11FIP4, PLCXD1, TRIM71, KIF21A, RBPMS2, GGT1, MSGN1, AMT, NSDHL, IFI16, COMMD7, PFKFB4, LGR5, LIX1, FGF2, RIMKLB, AIF1L, CCND3, ZNF217, SIGIRR, MSH2, LARS1, APOE, GPR143, ZBTB12, MAPKAPK2, MRPL40, NANOGP8, CHST12, ETV6, COL1A1, PVR, DLL3, PLPP2, ARF1, SPAST, FRMD4A, BTF3L4, USP28, RAB13, FSTL1, SNAI2, POFUT1, CFAP95, AHDC1, TNFRSF21, FAHD2B, HES6, NECAP2, CADM4, MESP1, CITED4, MACF1, PRAG1, IMPA1, MYO1E, FMOD, EZR, ITGA3, PNMA8A, NANOG, LARGE2, ALDH2, C1GALT1, C2CD5, SOX13, MME, ZFP42, PCYT1B, VSNL1, ZNF512B, RNPEP, YRDC, MOAP1, ANXA6, RBPMS, PLPP1, BAZ1A, DEDD2, CACNA1H, HACD1, TSPAN4, CASP3, LITAF, C3orf52, MYSM1, PIAS3, USP9X, ZWINT, PPFIBP1, JUNB, WWC1, PDPN, MAP4K4, SERINC2, BUB1B, RASGRP1, DENND5A, TMEM98, TMEM47, IGF2BP3, HS3ST3B1, MAP3K1, PODXL2, HEXIM1, ANKRD27, CARD11, PITPNC1, LAD1, CARHSP1, ZEB2, PTMS, RTN3, UCHL1, AKT1, BLVRA, VASH2, NIPSNAP1, CAPN1, SLC38A5, LRRC8D, NFE2, RAB17, MKRN1, SACK1G, HYCC1, NAB2, TLNRD1, CLIP2, ABCG1, PGPEP1, FLNB, DAPK1, SLC39A10, MYDGF, MAD2L2, LAMB2, CCNJL, TEK, IPO8, PLEKHG3, GOPC, CARMIL1, FABP3, CDK18, LEF1, IQGAP2, PBX1, SLC38A2, HIGD1A, OSTF1, NOTUM, AP1M1, GPRC5B, SIDT2, ZC3H4, PYGL, NEDD4L, IGSF8, VLDLR, SLC2A3, NECTIN1, MVK, SEMA6B, RBM14, FBXO17, FHOD1, RRAS2, FAM117A, ERBB3, CDX1, CROCC, MYO18A, SEC24D, MCM5, MARVELD3, DENND1C, DCP1A, VPS54, ARID3A, PRNP, STRBP, AKAP12, TEAD4, EMB, CITED1, PPL, MB21D2, GREB1, CTPS2, PTAR1, ZNF770, TEAD1, SLC22A17, MIMS2, FBRS, ACO1, ENO2, RHOD, GPR3, NUDT4, RAB25, PRKAR1B, BRSK2, FBXO2, GPAM, LGR4, PTGES2, HSD17B7, COL4A2, DNAJB6, HDDC2, GULP1, HVCN1, HEY2, PTPRF, LRBA, ODC1, F11R, CITED2, MMP14, MCRIP2, LRRC8A, URAD, WSCD1, FZD2, FOXO4, AGAP3, NOTCH3, AMFR, GALNT7, FNDC3A, SRGAP2B, FZD10, TIGAR, LRRC20, CLSTN3, WNK2, RSPO3, ITPRID2, SH3GLB2, SYNGR2, JAM3, NUDT14, TTL, MCCC2, FBXW7, IMPA2, ARVCF, RAB11FIP1, PAK1, TPST2, PHF10, ZMIZ2, MLXIP, DLL1, TMC6, VWCE, SDC4, MLX, THYN1, CGN, AXL, TPD52, RASA3, RAP2B, HPDL, ZFP64, ISG15, GABRB3, FAM162A, B3GAT1, SAP30L, RFX1, POLR1B, EIF4A2, DAP

Column: elife-63060-supp1.xlsx-H-H_391_genes_overlapping_across_F7L6_Wnt3a_and_CHIR_treatments_with_significant_fold_changes_in_expression_Genes_are_listed_alphabetically
Genes (382): ATP1A3, FGFBP3, PLOD2, FBXL14, SMPDL3B, TGFB1, APCDD1, COL1A2, TMEM123, OTX2, CNIH3, USP44, PPP1R3B, TP53I11, CDA, CER1, EPB41L3, ZHX2, NEFL, SERPINF1, RAB20, PREX1, GDPD2, RHOU, PIK3CB, BCAR3, HSD11B2, FBN2, CPXM1, MMP2, RNF122, MRC2, FAM167A, H1-0, DUSP6, NOCT, TBL2, MT2A, RBP1, CAP2, COL5A1, CYP26A1, TCHP, SEPHS1, USO1, TENT5B, PPP1R16A, GATA6, GAD1, SAMHD1, P3H2, DNMT3B, MERTK, NSG1, MOSPD1, VAMP5, ID1, ALDH3A2, PTPN14, TRIM36, MFAP4, PINK1, NFKBIA, ACSS3, MFGE8, GPR37, CCDC3, EPHA4, PHC1, ZNF398, PPP2R2B, PRKX, CRIP3, JPH4, ARL4C, F2RL1, LHX1, MYL9, TNRC18, FLRT3, PIM2, ZDHHC22, MYORG, JADE1, JARID2, SLC29A1, CPT1A, BACE2, PRDM14, VANGL1, ARL4D, HLA-DOA, IL13RA1, FOXO1, PCDH18, CALB1, ARHGAP23, CA2, PRKAR2B, NODAL, PCDH1, PDZD4, SLC7A8, REEP4, LRRN2, DAB1, ANXA3, GPR160, ELL2, LGALS1, CAV1, TNNC1, MYLIP, ATP1A2, TSPAN12, EOGT, GDF3, FOXB1, EPOP, DCLK1, CDKN1A, ACTA1, SERPINB1, BEND4, RFLNB, SOX9, MAP1B, LFNG, CLDN11, SERPINB9, ARSL, CNTNAP2, AADAT, MEIS3, RHPN1, FKBP9, CDC42EP1, COL13A1, CHST7, AXIN2, NTS, DPYSL3, TMEM125, RPP25, GNG12, GSTO1, SERPINB6, DACT1, LRIG3, PGBD5, PLAAT3, MT1H, KHDRBS3, FST, SERINC5, TAGLN2, NPTX2, HES1, MIXL1, ANKRD13A, IFITM1, SUCLA2, MYCN, SULF2, RNF19A, HAS2, LEFTY1, SLC39A8, CACNG7, WARS1, FGF17, NXN, NKX1-2, MID1, KCNK5, GAL, MT1G, SP5, CALCR, CAVIN3, FAM124A, ZIC3, RPRM, TBC1D2, ANKRD13B, PHLDA2, PALM, SALL3, UTF1, DUSP4, EGR1, ARHGEF10L, THY1, STOX2, RHBDF1, PIPOX, RND3, PODXL, SOX3, TBXT, BTBD17, TRIML2, NUAK1, PCDH10, KIFC3, GPM6B, ANKRD33B, AMOTL2, B9D1, FGF8, CCDC167, CBR3, VAMP8, QPCT, FLNC, COL5A2, IDO1, RGMB, ROR2, CAMKV, AMOTL1, THBS2, ERBB2, BNIP3, ADRA2C, APLNR, ZIC5, DIPK2A, ACHE, TUBB2A, STMN3, KCNG1, NEFM, RAP2A, TES, HAPLN3, CXCR4, LEFTY2, CEMIP2, ITPK1, DKK1, ATP2A3, AASS, SMYD2, TMT1A, PMEPA1, ENC1, TTC39C, PCNX2, KAT7, NFU1, IQSEC2, ATCAY, FNDC10, PMAIP1, ID2, TNFAIP2, IER3, EOMES, ERRFI1, SMAD7, MYL7, GMPR, POLR3G, KIF21B, KLF5, EPHA2, CHAC1, ITGA5, COL6A2, ARRB1, NIPA1, RAB38, BMP2, NATD1, CELSR2, CRABP2, FOSL1, JUN, LINGO1, COL6A1, DKK4, SLC7A5, PLXNA2, ARL4A, BICDL1, KLHDC7A, SALL2, MGST2, ABCD1, TTC39B, B3GNT7, TSPAN18, FDXR, SHISA2, HES3, TUSC1, LAMB1, SERPINE2, ZBTB3, KITLG, BTG2, POU3F1, HMOX1, TAGLN, SPART, SLC7A3, RABGAP1L, SLC16A13, ANXA2, ADM, AUTS2, PLPP3, GAP43, PCSK9, CD1D, MACROH2A2, TERF1, ADAM19, LRRC3, NUDT15, H2BC12, SFRP1, JMJD1C, WLS, HAS3, GPR176, NTN1, MATN3, DSEL, PXYLP1, MAGEB17, NLGN4X, EFNB1, ITGA6, LRRN1, WNT3, CCN2, PDK1, CNMD, CNFN, CHGA, ARHGAP29, PGM1, TMEM106C, S1PR3, EIF2AK4, DTWD2, ARAP3, RHOB, CBLN1, FAM174B, MT1F, PIK3R1, NECTIN3, RASL11B, SP8, SIPA1L2, CNKSR3, AP3B2, CDH2, ZNF775, RASGRP2, FAM89A, PPM1B, PKDCC, FZD8, TLE1, CHST8, SFN, HESX1, DSP, GSC, CPT1C, ARC, FGF4, RARRES2, SLIT2, ADAMTS1, PDZRN3, SHISAL2B, TUBB2B

Column: elife-63060-supp1.xlsx-I-I_411_genes_overlapping_in_F7L6_and_CHIR_treatments_with_significant_fold_changes_in_expression_Genes_are_listed_alphabetically
Genes (401): VAMP5, VAMP8, ROR1, LRRN1, HMOX1, GMPR, NFU1, TLE1, LRRC3, ADRA2C, KHDRBS3, STOX2, LGALS1, PDZD4, CA2, SAMHD1, FOXB1, NKX1-2, FGF17, NEFM, ARRB1, RAB20, DTWD2, HES3, TBC1D2, CBLN1, IL13RA1, CNKSR3, SOX9, RARRES2, BICDL1, SERPINE2, UTF1, GAP43, NLGN4X, ARL4A, ARL4D, SPART, KCNK5, ARHGAP23, RNF19A, SLC16A13, RAB38, GPR37, CALCR, WLS, TMEM106C, DIPK2A, MFGE8, PIM2, WFDC2, MEIS3, CYP26A1, BNIP3, CCDC3, ZNF775, SFRP1, CER1, SHISA2, ZIC5, S1PR3, CLDN11, PGM1, DSP, RASGRP2, SLC29A1, SAT1, FKBP9, IDO1, COL6A2, ITGA6, EFNB1, TCHP, MT1H, GDPD2, ARAP3, RPP25, TSPAN18, KCNG1, PTPN14, AMOTL2, NTN1, FZD7, SERPINB1, CNIH3, KAT7, PCDH1, NXN, RHPN1, SLC7A3, CDH2, TRIML2, PLPP3, TBXT, RHBDF1, HES1, LEFTY1, PRDM14, MOSPD1, TNRC18, BTG2, FLNC, ANKRD13B, RGMB, FGFBP3, CAVIN3, MYL9, CAP2, NECTIN3, ABCD1, B3GNT7, NPTX2, P3H2, FOSL1, MYLIP, ANKRD33B, BEND4, CACNG7, RBP1, AUTS2, ZBTB3, LRIG3, COL6A1, GPR176, PIPOX, PHLPP1, CNMD, SIPA1L2, APCDD1, PLXNA2, CDC42EP1, SERINC5, CAV1, ZDHHC22, SLC7A5, MID1, TSTD1, DNMT3B, ANKRD13A, DUSP4, DAB1, AXIN2, CCDC167, PGBD5, SHISAL2B, PINK1, CXCR4, CCN2, TES, SERPINF1, NUAK1, JMJD1C, ACSS3, COL5A2, S100A11, PMAIP1, TMT1A, RABGAP1L, CDKN1A, NFKBIA, GPM6B, LARP7, GAD1, LAMB1, TAGLN, EOMES, FST, PKDCC, GSTO1, HESX1, ATP1A3, ELL2, NEFL, TSPAN12, TP53I11, FNDC10, SMPDL3B, CHGA, SMYD2, FGF8, ERBB2, STMN3, IQSEC2, SALL3, COX7C, SERPINB9, MGST2, KLF5, USP44, TBL2, MT1G, ARC, CDA, ARHGAP29, MAP1B, CRIP3, POU3F1, PIK3R1, THY1, SEPHS1, ID2, PPP1R16A, TMEM125, FBN2, FLRT3, HLA-DOA, SUCLA2, NODAL, TMEM123, EPHA2, KITLG, TENT5B, JUN, JADE1, FGF4, FZD8, IER3, MFAP4, SLC7A8, PPP2R2B, GATA6, ATP1A2, PRKAR2B, DCLK1, DPYSL3, ANXA2, JARID2, SERPINB6, AADAT, AMOTL1, USO1, MMP2, TTC39B, DUSP6, BTBD17, SMAD7, HAS2, NTS, CPT1A, GPR160, PLOD2, H2BC9, KLHDC7A, EOGT, UROD, TAGLN2, EPOP, PLAAT3, TNFAIP2, POLR3G, MERTK, CHST8, AP3B2, ITGA5, CNFN, NOCT, DKK4, PHC1, ZHX2, CPT1C, B9D1, ID1, GDF3, GADD45A, GSC, CAMKV, REEP4, TRIM36, ERRFI1, ZIC3, ADM, CPXM1, NUDT15, BMP2, PRKX, EIF2AK4, PPM1B, ALDH3A2, RPRM, PHLDA2, ITPK1, MAGEB17, PREX1, SULF2, QPCT, PMEPA1, WNT3, VSIG10, MT2A, PODXL, CBR3, BACE2, RAP2A, ZNF398, CEMIP2, COL1A2, EPHA4, EPB41L3, GAL, LHX1, FAM89A, EGR1, NSG1, CD1D, LEFTY2, HAS3, BCAR3, SOX3, MIXL1, ACTA1, APLNR, TUBB2A, SFN, LFNG, PSME1, TERF1, THBS2, FAM124A, RNF122, ADAMTS1, CELSR2, ROR2, H1-0, MYCN, TTC39C, KIF21B, COL13A1, AASS, SLIT2, PDZRN3, ANXA3, TUBB2B, JPH4, TUSC1, DACT1, FBXL14, FOXO1, F2RL1, FAM241B, MACROH2A2, IFITM2, LINGO1, PCNX2, MATN3, IFITM1, SP8, NIPA1, CNTNAP2, PCSK9, DKK1, PDK1, S100A4, H2BC12, RASL11B, PCDH10, TNNC1, PPP1R3B, GNG12, SALL2, LRRN2, TGFB1, OTX2, CALB1, ARL4C, RND3, MT1F, FAM167A, MYORG, MRC2, ATCAY, PXYLP1, ENC1, ARHGEF10L, NATD1, ADAM19, FDXR, DSEL, EPPK1, KIFC3, H1-2, SP5, SLC39A8, RHOB, CRABP2, COL5A1, RFLNB, ATP2A3, CHAC1, HSD11B2, PIK3CB, MYL7, HAPLN3, ARSL, PALM, ACHE, CHST7, WARS1, VANGL1, PCDH18, RHOU, FAM174B

Column: elife-63060-supp1.xlsx-J-J_617_genes_overlapping_in_Wnt3a_and_CHIR_treatments_with_significant_fold_changes_in_expression_Genes_are_listed_alphabetically
Genes (601): SP8, SERPINB1, DTWD2, SERINC5, SLC16A13, GAD1, CAV1, MATK, AKAP1, COL6A1, STOX2, REST, RREB1, FSCN1, ATP2A3, PYCARD, CRABP2, GJA1, PPP1R16A, PMAIP1, KITLG, ABCD1, SLC17A9, ANXA3, GNB4, TAGLN, CCDC8, RND3, ACSL4, SULF2, EPHA2, SOX2, CAVIN3, SLC7A11, GAP43, NRARP, ITPK1, FGFBP3, CPXM1, B9D1, PTGR1, EMP3, SPART, PHLDA1, SLC35F6, PCDH10, DKK4, GDF3, FGF8, PHC1, PRKAR2B, CRLF1, CACNG7, MAP7D1, PDLIM5, KIF26A, NEFL, EVX1, FZD8, GNG12, PLXNA2, FST, CDKN1C, MAN1A1, TNFAIP2, MERTK, CUEDC1, EGR1, APLNR, EDIL3, CTSB, PLAAT3, PPP1R15A, IL17RD, KRT19, CDA, TP53I11, MSX1, TNRC18, ARHGEF10L, VANGL1, PTPN14, BCAR3, SOCS1, COL5A1, PHACTR2, HES3, IL13RA1, FOXD3, TSPAN5, NXN, FN1, CELSR2, HES1, SALL1, TM7SF2, TLE1, ATCAY, LCK, GPM6B, TENT5B, WNT5B, MYL9, USO1, CHD3, NODAL, EFNA2, IFITM1, NPDC1, TBC1D2, CBLN1, BMP4, KLHDC7A, RAB20, EPHX1, CAP2, NIN, VAT1L, MT2A, PIPOX, WARS1, TBXT, LZTS1, DNMT3B, QPCT, NTN1, SNAI1, ZSWIM4, SESN3, GALNT14, DUSP4, ENHO, TSKU, P2RY1, MATN3, CER1, SALL2, KLRG2, CHST7, CDC42EP1, SLC7A5, MT1H, MFSD2A, FDXR, PCSK9, SYNGR1, APCDD1, CYB5A, TIAM1, CAMKV, MAGEB17, INPPL1, CACHD1, ANKRD13B, BAMBI, EPHB2, VCAN, PCOLCE, TMEM131, SLC29A1, B3GNT7, MACROH2A2, CPT1A, IDO1, LBH, OLFM2, PRKD3, NKX1-2, FBN2, TCHP, CNMD, FAM222A, SESN1, SERPINF1, KAT7, ITGA6, SAMHD1, A4GALT, RHOB, ZSCAN2, IQSEC2, PRKX, CEMIP2, TRIML2, CLDN10, KCTD2, PTPRZ1, PPP1R3B, TERF1, HMOX1, MAP1B, EFS, USP44, LFNG, ACSS2, SCAMP5, GATA6, ID1, SHISA2, POLR3G, ETV1, TCF7, CCN1, STMN3, TES, TTC9, ERRFI1, CA11, LRRN1, SOX3, GNAI1, ALDH3A2, FBLL1, ARHGAP45, PELI2, SCG3, RBP1, LEFTY2, KMT5A, TRIM62, GSC, S1PR3, SP5, NUDT15, FGF18, EPB41L3, TUBB2B, MYLIP, TTC39B, PTN, KCNG1, DPYSL2, RASGRP2, PHLDB2, MAL2, MT1G, F2RL1, TNNC1, DSEL, PREX1, GNG4, GRTP1, PDZRN3, ROR2, SERPINB6, ABHD12B, DAB1, LEFTY1, CHST2, MOSPD1, ITGA5, REEP4, COL13A1, ZNF589, TUBB2A, BTG2, MYC, FERMT1, RNF122, EOGT, PODXL, HLA-DOA, TSPAN12, RHOC, C1orf226, AP3B2, FBXL15, AUTS2, MYCL, GBX2, MRC2, TMEM125, WLS, WNT3, NTS, VAMP5, ARC, EIF2AK4, MYL7, RHBDF1, MT1F, PLP1, PIK3CB, MYORG, DUSP16, CXCR4, ADAM19, PMEPA1, PPM1B, NFE2L3, CNTNAP2, ACTA1, FGF19, THBS2, VENTX, NEFM, ARL4D, AXIN2, PIM2, BMP2, PXYLP1, ARHGAP23, PDZD4, FLNC, EFEMP1, NOCT, DIPK2A, KCNQ2, FKBP9, COL6A2, GPR37, DACT1, DERA, ERBB2, KIFC3, SFN, PRMT2IP, LINGO1, IER3, GPR160, HSD11B2, PIK3R1, DSP, CALB1, KHDRBS3, TSPAN18, UGP2, RABGAP1L, SMYD2, PDK1, ZIC5, LAMB1, CA2, RGS16, BLOC1S6, FOSL1, RARRES2, RIMS4, LRIG3, RHPN1, ZDHHC22, PINK1, MGST2, PLPP3, MID1, SERPINE2, PKIG, CNIH3, STIL, PPP1R2, ADAMTS19, ANXA2, NECTIN3, PHLDA2, TUBA4A, VIM, CBLC, SHISA9, EPHA4, DLC1, SMAD7, COLEC12, CD74, MFGE8, RNF19A, PGBD5, CHST8, MTA3, TMEM106C, HOOK1, DCLK1, SEPTIN3, BICDL1, CCDC3, CLU, RESF1, FGFR2, ANKRD13A, MIXL1, SLC16A3, SALL3, TRIB1, ELL2, HAS3, ELK3, SERTAD3, ZHX2, GSTO1, SUFU, GFPT2, ARAP3, SHISAL2B, NUAK1, ZBTB3, ADM, ARSL, PCNX2, IKBIP, ID3, RHOU, FAM167A, SERINC3, DPYSL3, GALNT17, ARL4A, ZNF398, DKK1, IRX2, TMEM132C, CCND1, PLOD2, DUSP6, RAB38, SH2B2, FGF17, CYP26A1, COL5A2, MAP2K6, MAGED1, GRM4, SLC7A8, BEND4, CNKSR3, CCN2, ITM2A, KLF5, SEPHS1, HAS2, KLF6, UTF1, TGFB1, B4GALT1, SFRP1, RPP25, NIPA1, HESX1, NLGN4X, MMP17, TMEM123, ATP1A3, EFNB1, SIPA1L2, CHGA, NFKBIA, TRIM36, PIM1, UNC5B, NKD1, TFDP2, AADAT, ARL4C, PMEL, RGMA, NPTX2, LDB2, SFRP2, KCNS3, BNIP3, ST14, MFAP4, ID2, TP53I3, OLFM1, GPR176, FOXP4, ERVMER34-1, ACHE, LRRN2, FAM89A, RGMB, FZD5, FOXB1, PALM, GATA4, KDM6B, THY1, NFU1, P3H2, PIF1, TUSC1, CYP1B1, RNF24, HAPLN3, FAM124A, EPS8L2, STC2, ACSS3, JPH4, TCF15, GDPD2, DPPA4, GAL, MT1E, SUCLA2, MSX2, SLC7A3, ZNF775, GMPR, TCF7L1, FNDC10, OTX2, MMP25, SERPINB9, PGM1, CLDN11, TMT1A, H1-0, TCEAL5, CD1D, RAP2A, FBXL14, JARID2, AMOTL2, CREB3L4, FKBP14, BTBD17, LGALS1, TTC39C, SLC39A8, KCNK5, EFEMP2, RPRM, TLE3, MYCN, FLRT3, CTDSP1, ASPHD1, CALCR, MMP2, COL1A2, H2BC12, ENC1, STK32C, FURIN, JADE1, FAM174B, CLDN4, ZBTB38, PCDH18, PLEKHF1, RFLNB, KIF21B, POU3F1, AK4, PRDM14, BACE2, ZIC3, LRP10, CDH2, ADAMTS1, CNFN, AMOTL1, AASS, FOXO1, ECSCR, CNTFR, CDKN1A, JUN, ARRB1, LRRC3, SMPDL3B, SLIT2, FGF13, KIT, GLB1L3, KBTBD8, CPT1C, EOMES, FGF4, LHX1, ADRA2C, CBR3, VAMP8, PITX2, SOX9, TBX3, PCDH1, ANKRD33B, JMJD1C, TAGLN2, CDC42EP4, EFNB2, CRIP3, ELFN1, TERT, PKDCC, RASL11B, CHAC1, UBE2L6, RMND5B, NUP210, ATP1A2, CCDC167, SLAIN1, ARHGAP29, TBL2, EPOP, MEIS3, NSG1, PPP2R2B, NATD1

Column: elife-63060-supp1.xlsx-K-K_77_genes_unique_to_F7L6_treatment_with_significant_fold_changes_in_expression_Genes_are_listed_alphabetically
Genes (66): PRDX2, KRT10, PAXX, UBL5, ATP5MC2, DYNLRB1, NDUFA1, HAGH, ATP5MJ, SRSF5, UXT, UBE2C, ATP5MC1, POLR2L, SELENOK, S100A10, COXFA4, PFDN5, SELENOH, PIN4, ROMO1, CCNL2, NDUFB1, DHRS7B, TOMM7, SERF2, DPM3, MDK, STRN3, UQCRB, KLHL17, NEDD8, C12orf57, CHCHD10, TMA7, ATP5PF, S100A13, COX6B1, RSRP1, HSPB1, TMSB15A, MGST3, ATP5MF, PHPT1, PFN1, SNRPF, NR6A1, PFDN2, COX17, COX5B, LAMTOR5, ZNF121, ATP5F1E, COX6A1, SNRPD2, LSM7, CIRBP, DBI, APOC1, COX8A, TRAPPC1, S100A6, COX6C, NDUFA3, COPS9, C1orf35

Column: elife-63060-supp1.xlsx-L-L_54_genes_unique_to_Wnt3a_treatment_with_significant_fold_changes_in_expression_Genes_are_listed_alphabetically
Genes (51): MDM2, SIX4, TCN2, ACP2, TMTC4, PDHB, CPD, PROCR, KRT8, PNRC1, ARMC7, MEX3A, ATP5PD, OLFML3, B4GALNT3, SERPINE1, CTSZ, C20orf96, EHD2, GAS2L1, IVNS1ABP, H2AC6, FGFR3, EBPL, WDTC1, ABHD17B, TCEAL2, MANEA, FYTTD1, CAMKK2, MMP15, PRIM1, ZFP36L2, ZDHHC2, MT-ATP8, DUSP23, EEF2K, ACOX3, TCP11L1, RCN3, CEP55, TMEM177, MYADM, LMNA, UBL3, CST3, RGCC, NCOA4, CD99, STARD10, SMG6

Column: elife-63060-supp3.xlsx-A-A_17_genes_with_highest_expression_levels_at_3_hours_of_Wnt3a_treatment
Caption: at 3 hr and at 6 hr upon Wnt3a treatment (Figure 5A and B, **Supplementary file 3A and B**)  Lists of genes activated by Wnt3a in H1/WA01 at 3 hr (A) and 6 hr (B).Expression level changes for these gene sets are shown in Figure 5A and B
Genes (17): FOXB1, FZD10, DACT1, GNAI1, ARL4A, SOX9, PHLDA1, TLE3, KLF5, KBTBD8, SALL3, SESN3, PCDH18, EGR1, IL23A, KLF4, AXIN2

Column: elife-63060-supp3.xlsx-B-B_23_genes_with_highest_expression_levels_at_6_hours_of_Wnt3a_treatment
Genes (22): CDX1, PLEKHF1, FGF18, GBX2, WNT5B, CDX2, SALL1, CEMIP2, HS3ST3B1, FBXL14, CCND1, NEDD9, STOX2, MYCL, F2RL1, CBLN1, NKX1-2, NKD1, LEF1, CNIH3, PIK3R1, TCF7
